Paper: PMC10035512
Gene lists read by software from the paper's tables and supplementary files (Rummagene). Names were converted to human gene symbols, whatever the organism studied; row order is not kept.

Column: crc-22-0101-s01.xlsx-S9_-_Variants_in_2_sites-Supplementary_Table_S9_Protein-altering_small_variants_in_two_or_more_tumor_sites
Caption: Biopsy 1 was also analyzed by low coverage WES. All samples are described in **Supplementary Table S1**  Supplementary Table S1 includes a description of the tumour samples analysed.Supplementary Table S2 includes DNA WES summary statistics.Supplementary Table S3 includes RNA-Seq summary statistics.Supplementary Table S4 includes WGS linked-read summary statistics.Supplementary Table S5 includes regions covered in the custom ThermoFisher Scientific Ampliseq HD panel. Supplementary Table S6 includes targeted DNA sequencing custom panel summary statistics. Supplementary Table S7 includes low-coverage DNA WES summary statistics.Supplementary Table S8 includes gene set enrichment of genes lost from Chr 11.Supplementary Table S9 includes variants identified in two or more tumour sites.Supplementary Table S10 includes the consequence of somatic variants in Biopsy 1  Click here for additional data file
Genes (17): ARID1A, MASTL, ICA1, SLIT1, MUC17, LHX1, TCF12, CCDC39, PCDHA6, MYO3B, RRP12, GPAM, EPS8L2, SPINT1, CCDC88C, NR3C1, SAMD1

Column: crc-22-0101-s01.xlsx-S10_-_Variants_in_biopsy_1-Supplementary_Table_S10_Consequence_and_gene_role_of_somatic_DNA_alterations_detected_in_Biopsy_1
Genes (8): MASTL, PLEKHB2, CYTH1, XRCC5, RRP12, MMP9, EGFLAM, NKAIN4
